Paper: PMC11383191
Source: Rummagene, which extracts columns of genes from supplementary tables. Genes are given as human symbols even where the study used another organism, and not in the table's order.

Column: iovs-65-11-13.nxml-Table_5-Gene_ID
Genes (16): ADH1B, KLK4, WNT4, TSPAN2, SH3PXD2A, KIT, ZBTB16, TXLNB, ODAPH, RIPOR3, SCN4B, LPAR5, CAPN6, GDF5, MXRA5, ABCA9

Column: iovs-65-11-13_s003.xlsx-EMT-Table_S2_Genes_Enriched_in_Epithelial_Mesenchymal_Transition_EMT_Pathway
Genes (92): THBS1, FOXC2, COMP, COL3A1, MFAP5, COL1A1, MATN3, EDIL3, TPM2, GADD45B, ENO2, NTM, BMP1, VCAN, PPIB, ELN, INHBA, ID2, PMEPA1, TIMP3, WIPF1, COL4A2, RGS4, FMOD, APLP1, LOXL2, SGCD, FERMT2, SERPINE2, ITGB1, IGFBP3, DKK1, TPM4, PTHLH, CTHRC1, ITGAV, CALU, PLOD1, COL11A1, NT5E, LOX, FZD8, FN1, TGFB1, LOXL1, P3H1, ACTA2, SDC1, CDH2, TGM2, VEGFA, GLIPR1, COL8A2, COLGALT1, PDLIM4, SGCG, CADM1, TFPI2, ITGA5, LAMC2, PLOD2, COL7A1, BGN, THBS2, CCN1, TPM1, POSTN, NOTCH2, SERPINE1, TNFRSF12A, COL1A2, CALD1, PLAUR, SPP1, LRRC15, TGFBI, RHOB, COL4A1, FBN1, MEST, SPARC, MYL9, TAGLN, GPX7, CAP2, COL5A1, NNMT, FSTL1, FSTL3, FBN2, PVR, CCN2

Column: iovs-65-11-13_s003.xlsx-mTORC1-Table_S2_Genes_Enriched_in_Mechanistic_Target_of_Rapamycin_Complex_1_mTORC1_Signaling_Pathway
Genes (73): FADS1, PLOD2, TUBG1, PSME3, SC5D, SLC6A6, PNO1, XBP1, SLC1A4, USO1, ETF1, PSMD14, ACSL3, SLC2A3, ME1, ACTR3, AURKA, ENO1, YKT6, RAB1A, TOMM40, SYTL2, DDX39A, RDH11, NHERF1, TPI1, LDHA, RPN1, GAPDH, PNP, ITGB2, PSMB5, ASNS, SERP1, MTHFD2, EEF1E1, ACLY, EBP, ACTR2, BHLHE40, TES, LGMN, SLC7A5, PGK1, PSMC4, IDI1, ATP6V1D, RIT1, HMGCR, PSAT1, GPI, P4HA1, GSR, PSPH, ERO1A, ATP5MC1, ALDOA, VLDLR, MLLT11, SCD, CTH, PPIA, FADS2, SSR1, GLA, STIP1, TUBA4A, SLC1A5, PRDX1, DHCR7, DHCR24, SQLE, BCAT1

Column: iovs-65-11-13_s003.xlsx-Angiogenesis-Table_S2_Genes_Enriched_in_Angiogenesis
Genes (11): COL3A1, SPP1, POSTN, ITGAV, TNFRSF21, THBD, FSTL1, VEGFA, PDGFA, VCAN, JAG1

Column: iovs-65-11-13_s003.xlsx-TGF-Beta_Signaling-Table_S2_Genes_Enriched_in_transforming_growth_factor-β_TGFβ_Signaling_Pathway
Genes (18): JUNB, THBS1, SMAD7, LTBP2, LEFTY2, FURIN, CTNNB1, NOG, IFNGR2, ID3, SMURF1, SERPINE1, SMAD6, ID2, ID1, TGFB1, TJP1, PMEPA1

Column: iovs-65-11-13_s004.xlsx-Nodes_and_Edges-Unnamed_1
Genes (177): PSPH, FBN1, SGCG, PSMA4, PPIB, INHBA, TPM4, EDIL3, PNP, ID1, THBD, DHCR24, SMAD6, LOX, DKK1, PMEPA1, HMGCR, FADS1, ACTR2, ATP5MC1, IGFBP3, CALD1, PDLIM4, ICAM3, SDC1, FOXC2, GAPDH, PGK1, ITGB2, LDHA, CALU, GSR, SLC7A5, PLOD1, ME1, THBS2, ITGA5, ACTA2, SLC1A4, SLC1A5, IGFBP5, USO1, TGFB1, GADD45B, CTH, LRRC15, PTHLH, RDH11, POSTN, XBP1, TGM2, AURKA, FURIN, TOMM40, MFAP5, BMP1, SPARC, VCAN, PSMB5, SSR1, ACTR3, TPI1, CTNNB1, ITGB1, TPM2, PDGFA, NOG, ID3, CCN1, TPM1, SCD, COL5A1, YKT6, TNFRSF12A, MYL9, WIPF1, JAG1, PSMC4, PRDX1, NT5E, EEF1E1, PSAT1, GPX7, COL7A1, COL11A1, P4HA1, SERPINE1, BCAT1, TFPI2, DHCR7, LEFTY2, ID2, NHERF1, PSME3, COL1A2, ELN, CCN2, GPI, COL8A2, SGCD, FMOD, COL18A1, GLA, ALDOA, TJP1, APLP1, RHOB, TIMP3, ACSL3, ATP6V1D, TUBA4A, MLLT11, TUBG1, TGFBI, VLDLR, PLOD2, PPIA, FSTL1, PLAUR, IDI1, CFTR, FN1, ACLY, P3H1, FZD8, RPN1, SERPINE2, ASNS, FADS2, FERMT2, DDX39A, SMURF1, JUNB, FSTL3, RAB1A, CAP2, LAMC2, COL1A1, SLC2A3, DCN, LTBP2, LOXL1, PVR, NOTCH2, STIP1, COLGALT1, BHLHE40, SQLE, COL3A1, BGN, MATN3, ERO1A, SMAD7, NNMT, EBP, ENO2, SERP1, CADM1, SLC6A6, COL4A2, SPP1, ITGAV, COL4A1, ETF1, ENO1, MTHFD2, THBS1, COMP, TNFRSF21, CDH2, CTHRC1, TAGLN, SC5D, PSMD14, LOXL2, CDH17, FBN2
